Gene lists read by software from the paper's tables and supplementary files (Rummagene). Names were converted to human gene symbols, whatever the organism studied; row order is not kept.

Genes (29): SH3BGRL2, TPRKB, COQ8A, PPAT, SLC25A19, GH1, DDT, NUDT6, ATG4C, PIP5K1C, ZFPL1, RAD23B, YME1L1, TP53, RIOX2, TAF6L, EXOSC2, RECQL4, LGMN, MYC, SLC11A1, HNF4A, EN2, SPCS3, ZNF175, PIAS2, GRIN2D, RAD54L, THOP1
Column: pone.0068742.s012.xls-Sheet0-2000-2010_Ingenuity_Systems_Inc_All_rights_reserved
Caption: related to tumor morphology (Table S3, network significant score of 42) and DNA replication (**Table S4**)  Yin gene network 2. Network that is related to DNA replication (network significant score of 30) was selected from pathway and interaction network analyses of these 74 Yin genes.(XLS)  Click here for additional data file

Genes (19): GRM1, BRD2, PAFAH1B3, CDC6, RPA3, IGFBP5, TCF3, CDC25A, NRAS, GAST, RNASEH2A, FZR1, BIRC5, FCGR2B, CACYBP, CDT1, APC, MIF, AMH
Column: pone.0068742.s011.xls-Sheet0-2000-2010_Ingenuity_Systems_Inc_All_rights_reserved
Caption: these 74 genes allowed selecting two main networks that are related to tumor morphology (**Table S3**)  Yin gene network 1. Network that is related to tumor morphology (network significant score of 42) was selected from pathway and interaction network analyses of these 74.(XLS)  Click here for additional data file

Paper: PMC3714286
